Paper: PMC12873431
Gene lists read by software from the paper's tables and supplementary files (Rummagene). Names were converted to human gene symbols, whatever the organism studied; row order is not kept.

Column: 41467_2025_68104_MOESM1_ESM.pdf-8-Participant
Genes (6): C6, ID1, C2, C4A, C3, C5

Column: 41467_2025_68104_MOESM1_ESM.pdf-13-MPO
Genes (11): CD4, CD68, FCRL4, MUC5AC, IGFBP3, TNF, EPX, CFTR, CD40LG, IGFBP7, PECAM1
